Source: Rummagene, which extracts columns of genes from supplementary tables. Genes are given as human symbols even where the study used another organism, and not in the table's order.

Genes (8): AIF1, GFAP, PDGFRA, RBFOX3, OLIG2, DLG4, SOX10, RB1CC1
Column: GLIA-66-47.nxml--Target
Caption: Anesthetized mice were transcardially perfused with 0.**1**  List of primary antibodiesGFAPOLIG2SOX10PDGFRAβ‐galactosidaseS100βCC1NEUNGFPIBA1vGLUT2PSD95vGAT

Paper: PMC5724489
